Paper: PMC12048643 (part 11 of 15)
Gene lists read by software from the paper's tables and supplementary files (Rummagene). Names were converted to human gene symbols, whatever the organism studied; row order is not kept.

Column: 44318_2025_409_MOESM3_ESM.xlsx-regulonTargets-MYCN
Genes (512): ABCB10 ABL1 ACLY ACTR3B ADAM23 ADAMTS12 ADAMTS19 ADIPOR1 ADIPOR2 AEBP1 AEN AFAP1L2 AGO1 AGO3 AGTRAP AHNAK AHR AIF1L AIMP2 AKAP1 AKAP12 ALDH18A1 ALDH1A2 ALDH1B1 ALG3 AMD1 AMPD2 ANKLE2 ANKRD63 ANP32B APEX1 APPL1 AR ARHGAP28 ARHGEF2 ARL4A ATIC ATP13A3 B4GALT2 BCL6B BCR BEND3 BEND6 BFSP1 BMAL1 BMPR1B BNC1 BNC2 C6orf52 C8orf88 CABLES1 CACNG7 CACNG8 CADM1 CALB2 CAMSAP3 CCBE1 CCDC102B CCNB1IP1 CCND2 CD82 CDH1 CDH11 CDO1 CDR2L CEBPG CELF2 CEP95 CFAP20DC CFAP91 CHDH CHEK1 CHID1 CHST10 CLCN5 CLMP CLN6 CLNS1A CMBL CMTM7 CNBP CNTN4 COL26A1 COL5A1 CORIN COTL1 CRELD2 CRYZL1 CYP1B1 CYP46A1 DAB2 DACT1 DAPK1 DCAF13 DDIAS DDX21 DENND4A DERL3 DHRS3 DHX33 DIP2C DIS3 DKC1 DLC1 DLX4 DMKN DNAJC9 DNMT3B DOCK9 DOK5 DPH5 DUSP14 DUSP23 DUSP5 DVL2 DZIP1 E2F1 EBF3 EBPL ECE1 EDA2R EDN3 EEA1 EEPD1 EFEMP1 EFNA1 EFNB2 EGR3 EIF2S1 EIF3B EIF3D ELMO1 ELOVL5 EMC2 ENOPH1 ENOX1 ENPP4 EPB41L2 EPB41L4B EPHA4 ERICH1 ERO1A ETF1 EXOSC2 EXOSC5 EXTL3 FAM133B FAM13A FAM53B FAM89A FAR1 FASN FBXL4 FBXO10 FBXO17 FDFT1 FGF8 FGFR1 FGFRL1 FIZ1 FLAD1 FLCN FLT1 FNDC5 FOS FOXC2 FOXD1 FOXF1 FOXH1 FRK FZD5 GABRB3 GALNT7 GEMIN5 GFRA1 GGA2 GGCT GHR GINS2 GJA1 GLI1 GLI3 GLT8D2 GNL3 GNPNAT1 GRB14 GREB1 GREB1L GREM1 GSTA4 GTPBP1 HAPLN3 HAUS4 HAUS6 HDDC2 HELLS HES1 HEYL HMBS HMOX2 HMX3 HOXB2 HOXB6 HSP90AB1 HSPA12A HSPBAP1 HSPG2 HTRA1 IGSF3 IL17RD IL18 IMP3 ING2 INSIG2 INSM1 IPO5 IRS1 IRX2 IRX3 ISM2 ISYNA1 JMY KCNAB1 KCNB2 KCNK12 KCNK5 KHSRP KIAA1958 KLF15 KLF16 KLHL2 KRTCAP3 LACTB2 LAMA1 LDHB LGR4 LHX1 LIN28A LITAF LPAR1 LRP2 LRRC1 LRRC4 LRRN1 LSG1 LTA4H LYAR MAN2A1 MAP7 MAPK10 MAT2A MBD2 MBOAT7 MCM4 MCM5 MCM7 MDN1 MED12L MEGF9 MEIS1 MEOX1 METAP1D METRN MFF MGST1 MID1 MID1IP1 MME MMP2 MMS22L MPND MSMO1 MTHFD2 MYCN MYNN NAA15 NAA50 NAALADL2 NANP NAPEPLD NAT10 NCAN NCK2 NDNF NEO1 NETO2 NFKBID NFKBIZ NHERF1 NHS NIN NKX3-1 NME2 NMRAL1 NMT2 NMU NOB1 NOP56 NOP58 NPAT NR1D1 NR1D2 NSMAF NUCLEOLIN NUDT10 NXT1 OCIAD2 OLFM2 OLFM3 OLFML2B OSBPL6 OXR1 OXTR PAK6 PATJ PBX3 PCOLCE2 PCYT1B PDGFRB PDIK1L PERP PGAP4 PGF PHACTR1 PHF19 PHKA2 PIEZO1 PKIG PKP2 PLA2G4A PLCE1 PLEKHG5 PLP1 PLSCR5 PLXDC2 POGLUT1 POLR1A PPA1 PPAT PPM1L PPRC1 PRDX4 PREX1 PRICKLE1 PRIM1 PRKD1 PRKD3 PRMT2IP PROM1 PRPS1 PRR14L PRR3 PRR5 PRR7 PRRX2 PRSS35 PTGIS PTK2B PTPN14 PTRH2 PUS7L QSOX2 QTRT2 R3HCC1L RAB11FIP2 RAB11FIP4 RAB6B RABEPK RAP2B RARB RBFOX3 RBPJ RCL1 RCN1 RDH10 REV1 REXO2 RFTN2 RGMB RGS2 RGS5 RHOU RIDA RIMS2 RNASE13 RNASEH2A RNASEH2B RND3 RPP25 RRP12 RRP1B RRP8 RRS1 RUSC2 S100A11 S1PR2 SALL1 SALL3 SALL4 SAMD5 SAXO1 SBSPON SCD SDCBP SDK2 SEMA3E SERBP1 SET SETD5 SFMBT1 SH2D4A SIN3A SIRAL1 SLC16A1 SLC16A9 SLC1A5 SLC30A5 SLC35F1 SLC40A1 SLC6A4 SLC6A9 SLC7A1 SLCO1A2 SMC6 SMIM20 SMOC1 SNCAIP SNRPA SNX30 SOHLH2 SORD SORL1 SPARC SRM SRSF3 SRSF7 SSBP1 ST6GALNAC3 STAB2 STEAP3 STOX2 SUB1 SULF1 SUPT16H SVEP1 SYT10 TCF4 TDRKH TEAD4 TERF1 TFAP4 THNSL1 TIAM1 TIGD2 TIMCC TIMM8A TMC6 TMEM126B TMEM178B TMEM185B TMEM231 TMEM243 TNC TNFRSF11A TOMM20 TOP1MT TPH2 TRABD TRAK1 TRHDE TRIM13 TRNT1 TTC39B TTC39C TUBE1 TUFT1 TXNDC5 UBA52 UBE2D1 UCHL3 UCK2 UGCG UNG USP24 USP27X USP45 UST VANGL1 VASH2 VHL VRK2 VWCE WDR43 WDR86 XKR4 XYLB ZBTB12 ZBTB21 ZBTB47 ZFP36L2 ZFP42 ZFTRAF1 ZNF146 ZNF215 ZNF232 ZNF280C ZNF367 ZNF383 ZNF398 ZNF574 ZNF593 ZNF804A

Column: 44318_2025_409_MOESM3_ESM.xlsx-regulonTargets-MYF6
Genes (6): FBXO16 IGSF9B MYF6 NKX6-2 STMN2 USP27X

Column: 44318_2025_409_MOESM3_ESM.xlsx-regulonTargets-NFATC2
Genes (122): ACSL1 ACTC1 ACTN2 APOBEC2 ART3 ASB2 ATP1B1 ATP8B4 CACNA1E CACNB2 CACNG6 CADPS CAMK2B CAMKK1 CASZ1 CDKN2B CKM CKMT2 CMYA5 CNN1 CTNNA3 DOK4 EEF1A2 ESRRG FABP3 FBXO40 FBXW4 FHOD3 FRMD3 FRMD5 GABRA2 GPT HACD1 HERC3 HID1 HIPK3 HRH2 HSPB1 HSPB7 ICAM2 IDH2 IDH3A INPP5J INTS6L ITGA7 KCNH2 KCNK2 LDB3 LMO7 MACROD2 MAP3K14 MGST3 MITF MROH7 MYBPC1 MYBPC3 MYL3 MYL4 MYL9 MYO18A MYO18B MYOF MYOM1 MYZAP NDRG2 NEBL NEXN NFATC2 NKX2-5 NNT NPPA NR4A1 OBSCN OR52N4 PALLD PALM2AKAP2 PDLIM5 PDZD7 PHACTR3 PLEKHA2 POPDC1 POPDC3 PPFIA4 PPP1R12B PPP1R14C PRKAG2 PRKAR2B PYGM RASGRP2 RCAN1 RCAN2 RNASE7 RTN4RL1 RYR2 SAMD4A SGCA SGPP2 SLC25A12 SLC25A4 SLC8A1 SMPX SNAP25 SORBS2 SPEG SRL SVIL SYNPO2L TCEA3 TNNC1 TNNI1 TNNT2 TPM1 TRDN TRIM9 TRPC3 TTN UNC45B WNT11 XIRP1 XK ZCWPW1 ZNF547

Column: 44318_2025_409_MOESM3_ESM.xlsx-regulonTargets-NFE2L1
Genes (71): ABCG2 ADGRB1 ADGRB2 ADRB2 AGPAT3 ALOX5 CCDC42 CRAMP1 CRLF1 CTIF DSCAML1 DTX2 EDIL3 EHBP1L1 EPHX3 FBXO10 GABRB3 GABRQ GLI4 HTATIP2 IGF2R IGSF5 ITGA6 KREMEN1 LAPTM5 LPIN1 LRRC15 MAFG MEGF6 METRNL MGAT4B NDST3 NFE2L1 NLGN4X OCEL1 OTOF PAX2 PAX8 PCDH11X PIK3R5 PPARGC1B PRDM11 PRDM14 PRELID3B PRIMA1 PRKAR2B PRR5 RASSF9 RET SBNO2 SCN3A SDC1 SEMA3B SHROOM1 SLC13A4 SLC16A7 SLC1A3 SLC43A2 SLC48A1 SPATS2L STEAP1B STPG3 TMEM102 TRAFD1 TRIM11 TRMT61A WDR1 WNT9A ZBTB7A ZNF274 ZNF609

Column: 44318_2025_409_MOESM3_ESM.xlsx-regulonTargets-NFE2L2
Genes (401): A1CF ABCA12 ABCB6 ABCC2 ABCC3 ABLIM3 ACADSB ACADVL ACAN ACMSD ACSM4 ADAMTS16 ADCY6 ADGRF4 ADGRG6 ADH1B ADH4 ADM ADRA1D AFAP1L1 AFP AGMAT AGPAT2 AGPAT3 AGT AGXT AHSG AIFM2 AJAP1 AK4 AKR1B10 AKR1C2 AKTIP ALB ALDH1A1 ALDH1L1 ALDOB ANG ANGPT1 ANGPTL3 ANK1 ANKS4B ANXA4 AOC1 APCDD1L APOA1 APOC3 APOH APOM AQP3 AQP9 ARHGAP23 ARHGEF16 ASAH2 ASF1A ASGR1 ASPA ASPRV1 ATP10B ATP2B3 AVPR1A AXIN2 BACH2 BCO2 BHLHE22 BPIFA1 BPIFB2 BTK C14orf39 C1orf210 C1orf53 CCDC167 CCDC80 CCDC93 CCR6 CD302 CDC20B CDH17 CDHR2 CDK6 CDKN1C CDYL2 CEBPA CEMIP CES1 CFAP43 CHDH CHRNA4 CHST13 CHST9 CLCA2 CLDN19 CLIC4 CLVS1 CLVS2 CP CPB2 CPN2 CPQ CREB3L3 CREM CS CST3 CST6 CTSE CUBN DAZAP2 DCDC1 DCDC2 DGAT2 DGKK DKK1 DMTN DNAJB2 DNAJC22 DOK7 DTX4 DUSP14 DUSP4 DUSP9 ECM2 EDA EHBP1L1 EHHADH EID3 EPHX1 EPHX2 EPS8L2 EPS8L3 ESRRG EXOC3L4 F2 F5 FABP1 FAM178B FAM20A FAM20C FBXO30 FBXO44 FECH FETUB FGF17 FGFR4 FLVCR2 FNBP1 FOXJ2 FOXK1 FRRS1 FTCD FTH1 G0S2 GABRB3 GABRG1 GAL3ST3 GAMT GAS2 GCKR GCLM GHR GIPC3 GLP1R GLTPD2 GLYAT GNG12 GPC4 GPD1 GPR176 GPR88 GPX2 GREB1 GSN GUCY1A2 H2AP HAMP HDAC11 HEPACAM HES6 HMOX1 HNF1A HNF1B HNF4A HPN HPX HSD17B2 HSPA12A HYI HYKK IGF2R IGSF1 INSM1 IQSEC2 ITGA6 ITIH1 KANK4 KCNA3 KHDRBS3 KIAA0232 KIF1A KLB KLHL36 KYNU LAMP5 LCAT LEAP2 LGI4 LGR6 LIME1 LIPC LMNTD1 LRCH2 LRP12 LRRC18 LRRN3 LTB M1AP MAFG MAN1C1 MANEA MAOB MAP3K9 MAT1A MBNL3 ME2 MEP1A METRNL MLLT11 MME MMP1 MMP10 MOGAT2 MPPED1 MPV17L MRO MSLN MYH14 MYO5B MYOG MYT1 NAB1 NFE2L2 NFKB2 NLGN3 NMU NPC1L1 NPTXR NPY1R NR5A2 ONECUT1 OSR1 OTC OTUD7B OVOL2 PACSIN1 PADI2 PAH PAK3 PAM PAOX PCDHB11 PCSK6 PDLIM5 PDSS2 PDZRN4 PEG10 PGBD5 PGCKA1 PIGZ PIK3AP1 PIM1 PLAC8 PLCL1 PLD1 PLG PLXNB1 PORCN PPP1R13L PPP1R3A PPP4R4 PRDM1 PRDM8 PRDX1 PRIMA1 PROC PRODH2 PRR35 PSD2 PTGR1 PYGL RAB29 RASAL3 RASD2 RASGEF1B RBP4 RBPJ RCAN3 RFFL RGN RHOT1 RIC8B RNASE1 RNF125 RPRM RSPO2 S100A14 S1PR3 SCAMP2 SCN9A SDCBP2 SEC16B SECISBP2L SEMA4A SEMA4G SEMA6C SERPINA1 SERPINA6 SERPINC1 SERPINF2 SERTAD2 SESN2 SEZ6L SH2D3C SLC13A5 SLC16A6 SLC16A7 SLC22A7 SLC23A1 SLC25A45 SLC25A53 SLC26A1 SLC28A1 SLC2A14 SLC2A5 SLC35D1 SLC36A1 SLC39A5 SLC46A1 SLC48A1 SLC51A SLC5A11 SLC7A11 SLC7A9 SLC9A7 SMLR1 SOAT2 SOX17 SOX18 SP8 SPACA6 SPATA31F3 SPINK1 SPTSSB SQSTM1 SRXN1 SSTR2 STEAP1 STRADB STRN SULT2B1 SYTL2 TAGLN3 TBC1D24 TDRD7 TEX2 TFE3 TFG TGFB2 THPO TINAG TLE2 TM4SF4 TMC7 TMEM132D TMEM184A TMEM198 TMEM266 TMEM47 TMPRSS6 TNFRSF12A TNFSF15 TP53INP2 TRIM2 TRIM24 TRIM29 TRIM46 TTC21A TTC9 TXNRD1 UGT1A1 UNC93A UPK3A VIPR2 VSNL1 VWCE YIPF6 ZBTB7B ZDHHC21 ZFAT ZNF23 ZNF343 ZNF420 ZNF48

Column: 44318_2025_409_MOESM3_ESM.xlsx-regulonTargets-NFIA
Genes (19): ACOX2 ARSG BNC1 CA12 CREB5 DHRS12 HPCAL1 MAGI2 MAGI3 MAN1C1 NFIA NRXN1 PLEKHM3 RASSF2 RCAN2 TCF21 TMEM91 TNS3 WT1

Column: 44318_2025_409_MOESM3_ESM.xlsx-regulonTargets-NFIB
Genes (34): ABCG4 BMP3 DCX EBF1 FAM124B FLRT2 GATA4 GRIA4 IGFBP5 ITGA10 LHX2 LMO4 LPIN3 LY86 MAN1C1 MAP3K1 MEI4 NFIA NFIB NR2F1 NR2F2 NR4A2 PDE4B PLXNA4 PRDM16 PTCHD4 RFTN2 SASH3 SCN9A SLC13A3 STOX2 WT1 ZNF366 ZNF703

Column: 44318_2025_409_MOESM3_ESM.xlsx-regulonTargets-NFIC
Genes (56): ABCG1 ABTB3 ADAM11 ADGRB2 ASIC1 C10orf71 C12orf42 CABP7 CDH22 CFAP90 CHRNA9 CHST2 CNTNAP1 DLL1 DLX3 DNAH9 DOC2B EGR1 ELAVL2 FGF3 FOXP3 FSTL4 GABBR2 IFFO2 IL12A IL5RA KCNQ5 KLRG2 KREMEN1 LINGO1 MATN2 MELTF MYL3 NBPF11 NFIC NTRK3 PCDH17 PCDH19 PCDH8 PEAK1 PHEX PITX3 PKNOX2 PPP1R17 RAD9B RCAN2 RIPPLY1 RTN4RL2 SDK1 SELL SMIM5 SOX9 SPHK1 SSPN SYT6 TPCN1

Column: 44318_2025_409_MOESM3_ESM.xlsx-regulonTargets-NFKB1
Genes (37): APOD CCL20 CDH17 CDHR2 DCLK1 EMX2 FAM124B FGF23 FLT4 GBX2 GJA5 GRIK1 GRIK3 HECW1 IL1R1 LACC1 LPAR4 LPAR6 LRAT LRRC75A LYZ MALRD1 MAML2 MAP3K5 NAPEPLD NBPF1 NFKB1 NRG3 PDE7B PEX12 RIMS4 SHH SKA2 SRPX2 STAT5A SYNDIG1L THSD7B

Column: 44318_2025_409_MOESM3_ESM.xlsx-regulonTargets-NFKB2
Genes (105): ADCY4 AMPH ANGPTL4 ARHGAP20 ARID5A ATG16L2 BBC3 BCL3 BCL6B BIRC3 CABP2 CAMK1 CCL2 CCL21 CCNA1 CD24 CDKN1A CEPT1 CLIC2 CLIC5 CSF1 CX3CL1 CXCL1 CXCL10 CXCL2 CXCL3 CXCL5 CYP26B1 DGKA EBI3 ECSCR EGR3 EVA1C EXOC3L2 FAM107A FAM178B FAS FGF11 FGF6 FLI1 FLT1 FRMPD2 FUT9 GABBR2 GPNMB GPR157 GPR85 GRIN2D GSDMA HCST ICAM1 IL1R1 IL32 IL6 INA INPP1 KIF5A KISS1 LAPTM5 LCN15 LGALS1 LINGO2 LTB MAGEC3 MATN3 MCF2L MCHR1 MYB NAV3 NFKB2 NRN1 OR51B6 OR52N1 OVGP1 PCDHGB2 PCDHGC5 PDGFD PLA2G4A PLCD1 PRDM8 PRND PSD2 RASAL3 RASGEF1B RELB RFPL1 RNF19A RRAS SBSN SELE SERPINB1 SKAP1 SLC18A2 SLC19A3 SNED1 SOX21 SRPK3 SYNGR3 TIMP3 TNFRSF9 TNR TP53TG5 UMODL1 XDH XIRP2

Column: 44318_2025_409_MOESM3_ESM.xlsx-regulonTargets-NFYA
Genes (29): BACH2 BOD1L2 C8B CGA DHRS2 DLX4 DUSP19 EHF FA2H FABP6 FIBCD1 GJC2 HYAL1 KIF6 LRRTM3 MPP3 MSTN NFYA NPY5R ONECUT1 PBLD POU2F3 PTH2 SLC19A3 SLC25A42 SLITRK3 TNN VWC2 XKR7

Column: 44318_2025_409_MOESM3_ESM.xlsx-regulonTargets-NFYB
Genes (144): AAAS ABHD14A ACVR2A ADAMTS1 ADAMTS8 ADISSP ADRB2 AIMP2 AMPD3 ANAPC16 AP4B1 APRT ARHGAP11B ARHGEF10L ARHGEF3 ATP2A1 BACH1 BCL7C BPNT1 BSN BTBD8 C19orf47 C1orf159 CARF CBX7 CCDC102B CCDC149 CD7 CDC26 CDCA2 CENPI CFAP119 CHAC2 CNST CTSL DAAM2 DGKK DUSP18 EHD1 EIF4E EXTL2 FAM107B FAM53C FBXW4 FSTL4 GDPD1 GGPS1 GLDC GLOD4 GLRX5 GRIK5 GSN HECTD4 HERC4 ICE2 INPP1 IRF8 IRX3 ITSN2 KCTD21 KIAA2012 KLHL31 KRCC1 LMOD1 LPCAT3 LRRC2 LRRC45 LSP1 MAN1B1 MAP3K10 MAP3K11 MAP7D2 MARCHF2 MCF2L MED16 MIER1 MRGPRF MTAP MYL12A MYL12B MYO18A NAPB NAPEPLD NCAPH NFYB NOXRED1 NR1H2 NUDT12 OPLAH ORC2 PAFAH2 PALD1 PBX1 PDCD2L PEX5 PICK1 PNPLA8 POFUT2 POU6F1 PPFIBP1 PPP1R14A PRPSAP2 RAB18 RADIL RALGPS2 RBM23 REV1 RIOK2 RNASEH2A RNF43 RPP40 SDAD1 SEC22C SIL1 SIX5 SLC68A1 SMAD5 SMG9 SMPDL3A SNX13 SPATA22 SPRTN SUPT4H1 TBC1D2B TBC1D5 TFEB TMOD3 TPR TSNAX TUBE1 UBB UBE2A ULK4 UMAD1 VSTM2B WDFY2 WFS1 WRAP53 WSCD1 ZDHHC16 ZFR2 ZNF155 ZNF567 ZSCAN22

Column: 44318_2025_409_MOESM3_ESM.xlsx-regulonTargets-NFYC
Genes (41): ALKBH8 ANKMY1 ASB12 C12orf56 C8A CD79B CHGB CTAGE1 CTXN3 DENND1C DNER ERICH3 FAM149A FAM53A FER1L6 GABRA1 H1-1 H2AC1 H2BC1 HOXB6 KRTAP13-1 MEIOC MOGAT3 MYL10 NAPEPLD NFYC P2RY6 PARP3 PLCXD2 PLEKHM3 PNPLA5 RAB6B RASGEF1C RD3 SHC3 SLC5A9 SRD5A2 STUM TEKT5 TEX2 TMEM151B

Column: 44318_2025_409_MOESM3_ESM.xlsx-regulonTargets-NKX3_2
Genes (31): ABCA7 ACTR3B ADCY8 ANKRD49 ARHGEF26 ATG4C CDON CMTR2 DCBLD1 DUSP1 FAM24B KDELR3 LAMC3 MAMLD1 MEF2B MYO3A NKX3-2 NTN4 RELB RGL1 SBF2 SETD7 SFMBT2 SIAE SLC25A26 SLIT3 SNX18 SPDL1 TLR4 VWA5B1 WIPI1

Column: 44318_2025_409_MOESM3_ESM.xlsx-regulonTargets-NR1H3
Genes (45): ADCY7 ADRA2B ALDH1A1 ALDH1A3 ALDOB ANKS4B APOB ATAD2 ATP12A C8A CCR7 CEBPA CPN2 CREB5 ENPP3 FAT3 FGD3 GJB1 GOLT1A HOXC10 HSD17B2 ILDR1 KCNJ15 KCNJ16 KRT17 MECOM MEOX1 MLXIPL MT2A NR1H3 OTC PCDH8 PDE1C PLAC8 PLD1 PLG RHPN1 RSPO2 SLC26A7 SLC38A4 SOX15 TM4SF4 TNFAIP2 UGT1A1 VSTM2B

Column: 44318_2025_409_MOESM3_ESM.xlsx-regulonTargets-NR1H4
Genes (54): A1CF AFP AGT ALDH1A1 ALDH8A1 ALDOB AMBP ANGPTL3 ARG1 ASGR2 BMP10 C8B CCR6 CLDN1 CP CPB2 DDC DUSP9 ENPP3 EPB41L4B FTCD GAS2 GPRIN3 HSD17B2 IL1RAP ITIH2 ITPKA LIPC MPV17L NGFR NR1H4 ORM1 OTC PDE1A PDZK1 PGCKA1 PPARG PRLR RBP4 RNF43 SERPINA1 SERPINA10 SERPINA6 SHBG SLC38A3 SPINK1 TECTA TM4SF4 TMEM14A TMPRSS6 TSPAN8 UGT2B10 UNC5A YY2

Column: 44318_2025_409_MOESM3_ESM.xlsx-regulonTargets-NR1I2
Genes (24): AGK BLTP3A CAMSAP3 CAPN5 CD36 CDH1 CEP112 CRTC3 FAM184A MCAM MVB12B NR1I2 PLP1 POU6F1 RALGPS1 RHOD SESN3 SLC16A5 SLC46A3 TAF4 TGFBR3 TNFSF9 USF3 ZNF48

Column: 44318_2025_409_MOESM3_ESM.xlsx-regulonTargets-NR2C2
Genes (31): ARK2C B3GNT5 CARD11 CHAC2 GRAP2 HES1 LRP1B MAMDC2 MAPKBP1 MFAP3L MSX1 MTM1 NR2C2 NRL NUDT13 PHF12 PICK1 RAP1GAP2 SAYSD1 SLC4A4 SOCS6 STX1B SYN1 SYN3 TSEN2 UQCC4 USP49 ZBTB7B ZNF132 ZNF76 ZNF780A

Column: 44318_2025_409_MOESM3_ESM.xlsx-regulonTargets-NR2E3
Genes (106): ACSL6 ADHFE1 AFP AGT AHSG ANXA4 APOA1 APOA4 APOB APOC2 APOC3 APOM ARHGAP25 ASGR1 ASGR2 BANP BHMT C2 CA4 CA5A CAPS2 CASKIN1 CBLC CDC50B CES1 CFB CFI CLDN18 CLRN3 COL6A5 CPN2 CPVL CRH CTSE DEFB1 DIO1 F2RL1 FABP1 FAM20C FBP1 FGA FGG FRMPD2 G0S2 GJB1 GPC3 GPD1 GSN GSTA1 GSTA2 HPD HPX KCNH6 KIAA0408 KLB KLHL29 KYNU LAMB3 LIPC MAOB MAT1A MEP1A MMP1 NOG NR2E3 NUDT19 PAH PHEX PLEKHG6 PRAP1 PRODH2 PROSER2 RBP2 RBP4 SEMA3B SERPINA5 SERPINA6 SERPINA7 SERPINC1 SERPIND1 SGK2 SHISA8 SIAE SLC13A5 SLC16A7 SLC26A1 SLC2A5 SLC35G1 SLC38A3 SLC51A SLC51B SLCO2B1 SPMIP4 SPP1 STEAP1 SYTL2 TCN2 TF TGM1 THBS1 TINAG TMEM132D TMEM184A TMPRSS6 TPCN2 TRHDE

Column: 44318_2025_409_MOESM3_ESM.xlsx-regulonTargets-NR2F2
Genes (317): ACADVL ADAMTS1 ADAMTS9 ADGRL3 ADRB3 AFF2 AGBL4 AKAP12 AKNA AKT3 ALK ALX4 AMHR2 ANGPTL2 ARHGEF28 ARID5B ARNT2 ARPC1B ARRDC3 ASAP2 ATXN1 ATXN2 AXL BACH2 BAZ2B BCAM BCAP31 BCL2L1 BEND4 BGN BLOC1S1 BMF BMP7 BTG1 C1orf216 CACNA1D CACNA2D1 CACNG4 CADM1 CADM4 CALD1 CAV1 CBFA2T3 CCDC80 CCND1 CD47 CDH2 CDH3 CHST3 CIRBP CNTN4 COL11A1 COL18A1 COL1A1 COL1A2 COL25A1 COL3A1 COL4A5 COL6A1 COL8A1 CPE CPNE2 CPNE4 CPNE7 CRB2 CREB5 CRHR2 CRYAB CTTNBP2 DACH1 DCHS1 DDAH2 DDR2 DENND2A DES DIXDC1 DLK2 DLX2 DMD DNAJB2 DPYD DSP DTNBP1 DUSP9 E2F8 EEIG2 EFEMP1 EFNA5 EFNB1 ELAPOR2 ELAVL2 EPB41L3 ETV1 EXTL3 EZR FAM131B FAM20C FBN1 FBXO11 FGF5 FGFR2 FLRT2 FMOD FOXG1 FRZB FXYD6 FZD1 GATA4 GATA5 GBX2 GDF11 GDI1 GLIS3 GNAO1 GNG2 GPCPD1 GPD2 GRIA3 GRID2 GRIK5 GRK5 GSE1 HAND2 HEY1 HLX HOXB4 HPCAL1 HSPB2 ID2 IGFBP5 IGIP IKZF4 IQGAP2 ITPR1 KCNE5 KCNH7 KCNJ3 KCNMA1 KCNT2 KCTD8 KIF13A KIF21B KLHDC8A KNDC1 LGALS1 LHX2 LMNA LMO4 LRFN1 LRP1B LRRC32 LRRN3 LRRTM1 LSAMP LTBP2 MAB21L2 MAGI2 MAML2 MAN2A2 MAP3K1 MAP3K12 MAPRE3 MARCKS MBNL1 MCTS1 MEDAG MEIS3 MGMT MICAL3 MID2 MLLT3 MPDZ MYRF N4BP2L1 NBL1 NCCRP1 NCKAP5 NECTIN1 NECTIN3 NEDD4L NFIB NGFR NHSL2 NISCH NOG NR2F1 NR2F2 NR4A2 NRN1 NSG1 NTN1 OGDHL P2RX3 PAFAH1B1 PAK4 PAPPA PBX3 PCBP4 PCDH17 PCDH18 PCDH8 PCLO PDE10A PDE3A PEAR1 PHLDA3 PIK3R1 PKDCC PLCL2 PLCXD2 PLEKHO2 PLPP3 PLXNA4 PLXNB2 POPDC1 PPP1CC PPP1R9B PRELP PRKCD PTCHD1 PTH1R PTPRD PTPRF PTPRK PTPRT RAB1A RAB3IP RABGAP1L RALGDS RAMP2 RARA RASAL1 RBMS1 RBMS3 RCAN2 RELN RHOBTB1 RHOBTB2 RIIAD1 RIMS4 RNF152 RNF24 ROBO2 RRAGD RSPO1 RSPO3 RTN4 RUNX2 S1PR5 SARM1 SBK1 SCARA3 SCN3A SEMA5A SEMA6A SEPHS1 SERPINF1 SERTAD2 SETD1B SFRP1 SGMS1 SH3KBP1 SHANK1 SHISA2 SHISA3 SHOX2 SIL1 SIRPA SKI SKIDA1 SLC16A9 SLC4A4 SLC9A7 SMARCA2 SOX4 SP4 SPACA6 SPEG SPRED2 STRA6 SULF2 SYT11 TAC3 TBX18 TBX2 TBX5 TCF20 TGFB2 THRA TIMP2 TIMP3 TINCR TLE1 TMEM14A TMEM150C TMEM151A TMEM200A TNS2 TRIM8 TSHZ1 TSHZ2 TWIST1 VAMP2 VEZF1 VSNL1 WNT2 WT1 ZCCHC24 ZFHX2 ZFHX3 ZFPM2 ZFTA ZNF185 ZNF219 ZNF575 ZNF703 ZNF827

Column: 44318_2025_409_MOESM3_ESM.xlsx-regulonTargets-NR2F6
Genes (28): A4GALT ABHD11 ADGRG3 AFTPH AKR1A1 C3orf18 CCDC106 CDK17 CFAP46 COX6A1 DRD3 ECEL1 HIC1 IRF4 JAK2 KDM4C LUZP1 MLLT6 NR2F6 PTAFR PWWP2B S100A2 SLC1A2 STEAP1B TNK2 UQCRC2 URGCP ZDHHC7

Column: 44318_2025_409_MOESM3_ESM.xlsx-regulonTargets-ONECUT1
Genes (26): A1CF ACAN BCHE BCL6 C8A DPYD DZIP1L EVC FHIT FN1 GAS2 GOLT1A GRM3 HABP2 HPN KIF12 LYST ONECUT1 ONECUT2 PLPPR1 SERPINA10 SHH SLC26A1 SLC4A4 SPTSSB TPPP3

Column: 44318_2025_409_MOESM3_ESM.xlsx-regulonTargets-ONECUT2
Genes (41): A4GNT ARX CDHR3 CLDN23 COL19A1 CPM CSMD3 CTF1 DKK2 DNAJC22 FAM181B FOXP2 GABRB1 GNGT1 GUCY1A2 HABP2 HMGCS2 MET MSTN NKX6-2 ONECUT1 ONECUT2 PAPPA2 PCK1 PDX1 PID1 PLD1 PRLR PTGER4 RFX6 RTN1 SCARA3 SHBG SOSTDC1 ST8SIA3 STAT1 TBC1D2 TFR2 TM4SF4 TRPM3 XDH

Column: 44318_2025_409_MOESM3_ESM.xlsx-regulonTargets-OTX1
Genes (164): ADAM28 AGRN AHR AMOT ARSG ATOH7 ATP13A4 B3GALT1 BBOX1 BMPR1B CADM2 CADM3 CAPN13 CCDC148 CDC50B CELSR1 CGN CLCF1 CLDN10 CLDN4 CLDN7 DBNDD1 DDIT4L DLG2 DMBX1 DPP6 DRC4 EDN1 EFEMP1 EFNB2 ELAPOR1 ELF5 EPPK1 ERMP1 ESRP2 EYA1 EYA2 EYA4 FAAH FBN3 FGD4 FGF16 FHDC1 FHIP1A FMN1 FOXI2 FRK FZD5 GALNT14 GFRA1 GPR137B GPR160 GRAMD1B GRHL1 GRHL2 GRIA3 GRIK5 HIP1R HOOK2 IGSF11 IGSF21 IGSF9 IKZF2 IRF6 KCNA4 KCNC3 KIAA1217 LAMC2 LGI1 LMX1A LPAR4 MAB21L3 MACC1 MAL2 MARVELD3 MCF2L MFSD6L MOB3B MYO5C NEDD9 NKX2-3 NRXN1 OCLN OLFML2B OTOGL OTX1 PAQR7 PARD3B PATJ PAX1 PAX9 PCDH1 PDGFC PDGFD PDYN PLA2G4A PLCG2 PLEKHH1 PLXNC1 POU2AF1 PPL PPP1R9A PRKAB2 PRKG1 PRLR PRR36 PRSS22 PRSS23 PTPN13 PTPN3 PTPN5 PTPRN2 RALGPS1 RBBP8NL RGL3 RGMA RORA SAMD14 SAT1 SATB1 SBK1 SEC14L2 SEL1L3 SERPINI1 SHISA2 SIX1 SLC13A2 SLC13A4 SLC16A14 SLC27A2 SLC4A10 SMAD9 SMAGP SNTB1 SOX14 SOX15 SPDEF SPINK5 ST14 ST6GAL2 STAP2 SULF1 SYK SYT7 TBX1 TCF7L2 TEKT2 TFF3 THRB TJP3 TMEM125 TMEM178A TMEM79 TMPRSS13 TP63 UNC5D VGLL2 VPS37D WFDC2 XKR7 ZBTB7B ZFP2 ZNF750 ZNF860

Column: 44318_2025_409_MOESM3_ESM.xlsx-regulonTargets-OTX2
Genes (43): ADCK5 AKAP19 ALPK1 ALX1 CCDC146 CCSER1 CFLAR CYP26A1 DNM3 ELL2 EML5 ERBB4 EYA1 FIG4 FILIP1L FRMD5 FZD5 GPR183 IGSF21 KCND1 KLHL14 LMCD1 LPAR1 LRRC3 LRRC37A3 LRRTM3 MAMLD1 MPP3 MRO MVP NFAT5 NKX3-2 NTN4 NXPH1 OTX1 OTX2 PBXIP1 RASGRP1 SEC14L2 SLCO4C1 TPK1 TSPAN33 TTLL1

Column: 44318_2025_409_MOESM3_ESM.xlsx-regulonTargets-PAX3
Genes (37): AKAP7 ALX1 ARHGAP36 ARID5B BMPR1B CACNA1G ERC2 FGF18 FHIT GRM3 HEY1 HOXA1 KCNK2 KCNMB2 LRRN3 MAB21L2 NMNAT3 NPY5R NRXN1 PAPPA2 PAX3 PBX3 PDE4D PDLIM3 PPFIA2 PRKG1 PTPRR PTPRT RYR1 SCN1B SNPH SOX6 STC2 TGFBI TP73 TTLL7 ZSCAN23

Column: 44318_2025_409_MOESM3_ESM.xlsx-regulonTargets-PAX6
Genes (22): DRC4 EPS8 FEZF1 GABRA3 HTR7 KIF5A LGI2 METTL24 MSANTD1 NDRG4 NECAB2 PAX6 PNOC SLC34A2 SRPK3 TFAP2A TMEM117 TMEM63C TOX TRIM2 TSPEAR WIPF3

Column: 44318_2025_409_MOESM3_ESM.xlsx-regulonTargets-PAX7
Genes (14): ADAMTS5 COXFA4L2 DLX3 FAM163A FSTL4 GRIN2B INSM1 NXPH3 PAX7 RIPPLY1 STX1A TCEANC TLX3 TMEM132D

Column: 44318_2025_409_MOESM3_ESM.xlsx-regulonTargets-PBX1
Genes (50): ARHGEF9 ARMC12 ASTN1 ATP7A BAZ2B C1orf21 CDIN1 CELF2 CREG1 CSRNP3 DENND4C FIGN FOXP1 FZD4 GLIS2 IRF8 KLF12 LAMA1 LNX1 LRRC4 MBD5 MEIS1 MEIS2 MPPED2 NFKBIZ NOS1AP PBX1 PBXIP1 PCDHGA1 PDE1B PDGFRA PDZRN3 PHF21A POU6F2 PRICKLE1 PRUNE2 RALYL RARB RUNX1T1 SATB1 TCP11L2 TET2 THRA TOX TSC22D1 TXNIP UBE2H ZDBF2 ZHX1 ZNF503

Column: 44318_2025_409_MOESM3_ESM.xlsx-regulonTargets-PBX3
Genes (1037): AASS ABCA1 ABCA2 ABCA7 ABHD8 ABI2 ABTB1 ACTB ADAM12 ADAM22 ADAMTS10 ADAMTS6 ADAMTS7 ADAMTS8 ADCK5 ADCY6 ADCY7 ADGRA2 ADGRB3 ADGRL3 AEBP1 AGBL5 AGMO AGO4 AGRN AHDC1 AKR1B1 ALDH1A2 ALK ALX4 AMHR2 AMIGO2 ANGEL1 ANGPTL2 ANK3 ANKRD18A ANKRD63 ANLN ANTXR2 ANXA11 APBB1 APLP2 APOLD1 ARHGAP33 ARHGAP6 ARHGEF17 ARHGEF9 ARID2 ARID3B ARID3C ARL4C ARMC2 ARPP21 ARRDC3 ARSB ART5 ARVCF ASAP2 ASIC1 ASXL3 ATAD2B ATF7IP ATF7IP2 ATOH7 ATP10D ATRN ATXN1 AXL B3GALT5 B4GALNT4 BACH2 BAHCC1 BARD1 BARX2 BATF BAZ2B BBS9 BCAS4 BCKDHB BCL2 BCL2L11 BCOR BCORL1 BEND5 BEST3 BMF BMP10 BMP5 BMPER BNC2 BNIP3L BOC BPGM BRD1 BRIP1 BRMS1L BTG1 C1QL2 C1QL4 C1RL C1orf21 C1orf54 C20orf96 C2orf81 C3 C6orf141 C6orf52 C9orf72 CA14 CA7 CABLES2 CACNA2D2 CACNB3 CADM1 CADM4 CALB2 CAMK2G CAP2 CASP6 CBFA2T2 CBFA2T3 CBLB CBX5 CCDC102A CCDC136 CCDC149 CCDC15 CCDC159 CCDC160 CCDC3 CCDC33 CCDC57 CCDC80 CCDC85C CCDC88A CCDC92 CCND2 CCNG2 CCNJL CD200 CD36 CD72 CD82 CD99L2 CDC25C CDC42EP3 CDC42EP5 CDH3 CDIN1 CDK14 CDK19 CDKN1B CDON CEBPZOS CELF2 CELF3 CEMIP CENPF CEP112 CEP126 CEP131 CEP164 CEP41 CEP44 CEP63 CEP70 CERK CFAP20DC CFAP221 CFAP44 CFTR CHD3 CHIC2 CHRNA7 CIRBP CISH CIT CLCN5 CLGN CLHC1 CLIP1 CLIP4 CLK1 CLK4 CLSTN2 CMTR2 CNN1 CNN2 CNTFR CNTN1 CNTN2 CNTNAP1 COL11A1 COL16A1 COL1A1 COL1A2 COL25A1 COL2A1 COL5A1 COL6A1 COL7A1 COLGALT2 COXFA4L2 CPE CPEB4 CPNE2 CPNE4 CPS1 CPT1C CPXM1 CRB2 CREG1 CROT CRTAC1 CRTC3 CRYBA4 CRYGN CRYZL1 CSAD CSRNP3 CSRP1 CSRP2 CTNNA2 CTSB CTTNBP2 CTTNBP2NL CUEDC2 CUL9 CXCL12 CXXC4 CYP46A1 CYTH2 DAB1 DACH1 DACT3 DAPK1 DBP DCHS1 DCX DDAH2 DDIT4 DDX60L DEFB134 DENND1A DENND2A DENND4C DERL3 DES DHRS12 DIP2C DLG4 DLK2 DNHD1 DNM1 DNMT3A DOCK7 DOK5 DPF1 DPYSL3 DPYSL5 DSP DTNB DTX3 DUSP6 DUSP9 DYRK1B DZIP1L ECE1 EFCAB13 EFEMP2 EFNB3 EFR3B EFS EHBP1 EHBP1L1 EIF4A2 ELAC1 ELAPOR2 ELMO2 EMILIN1 EMILIN2 EMP2 EMP3 ENAH ENOX1 ENPEP EPB41L3 EPB41L5 EPC1 EPHB2 EPHB3 EPHB6 ERAP1 ERMAP ETV1 EXOC6B EZH1 FAM53A FANCL FARP1 FAT1 FAT3 FAXDC2 FBLN2 FBLN7 FBN3 FBXL20 FBXO25 FGF10 FGF7 FGFR3 FGFRL1 FGGY FIGN FIGNL2 FKBP10 FLCN FLNA FLRT2 FN1 FNDC5 FNDC7 FOS FOXF2 FOXO4 FOXP1 FOXP4 FREM2 FRMD4B FSTL1 FUT8 FXYD2 FXYD6 FYN FZD1 FZD2 FZD4 FZD6 GABARAP GABRA2 GABRA4 GABRB1 GAP43 GAS1 GAS2L3 GATA4 GATA5 GDAP1L1 GDF11 GKAP1 GLCCI1 GLDN GLI1 GLI3 GLIS2 GNG2 GOLGA1 GOLGA7 GOLGA8B GPC2 GPC6 GPCPD1 GPHN GPR155 GPR161 GPR162 GPR173 GPR37 GPR85 GPRASP1 GPRASP2 GPRC5C GPSM1 GPSM2 GRB14 GREB1L GRIA3 GRIA4 GSTA4 GTF2I H6PD HACE1 HAND2 HAUS4 HDAC6 HECTD2 HECTD4 HERC1 HEY1 HHATL HIPK4 HMBOX1 HMCN1 HMGA2 HMGB2 HOMER3 HOXB1 HOXB2 HOXB3 HOXB4 HP1BP3 HS2ST1 HS3ST3B1 HTRA1 IER5L IFT140 IFT81 IGDCC4 IGFBP7 IGLON5 IGSF3 IGSF9 IKZF1 IKZF4 IL11RA IL1RAPL1 IL9 IMMP2L INSIG2 INSM1 IQGAP2 IQUB IRAG1 IRF9 IRS1 IRX3 ISL1 ISYNA1 ITGA3 ITPR1 JAG1 JARID2 JUP KATNBL1 KCNA5 KCNAB1 KCNAB3 KCNH1 KCNJ3 KCNK3 KCNK5 KCNK6 KCNMA1 KCNQ5 KCNT2 KCNV1 KCTD12 KCTD8 KDM1B KDM3A KDM4B KDM5B KDM6A KDM6B KEL KIAA1328 KIAA1549 KIDINS220 KIF13A KIF14 KIF18B KIF21A KIF26B KLF11 KLF12 KLF3 KLHL24 KMT2E KNDC1 KRABD4 KRCC1 KRT8 KRT80 KY LAMA1 LAMB2 LAMC1 LAMP5 LASP1NB LCA5 LCORL LCP1 LDLRAD3 LEF1 LGALSL LGR4 LHFPL1 LHPP LHX2 LIAT1 LIPE LIX1 LMO4 LMOD1 LMTK1 LNPEP LNX1 LOXL1 LOXL3 LOXL4 LPIN2 LPP LRCH4 LRFN1 LRP1 LRP1B LRP2 LRRC23 LRRC3B LRRC4 LRRC49 LRRC4B LRRC63 LRRTM1 LRRTM4 LTBP4 LYN LYPD6 LYPLAL1 MAFB MAML2 MAML3 MAP1A MAP3K1 MAP3K12 MAP3K6 MAPK10 MAPRE3 MARCHF1 MARCHF3 MATN2 MB21D2 MBTD1 MDK MED12 MED12L MEF2C MEIS1 MEIS2 MEIS3 MEST METRN MEX3A MEX3B MFAP2 MFGE8 MGARP MGAT3 MGMT MGST3 MICAL2 MIF4GD MKI67 MLLT11 MMD MMP11 MMP15 MMP16 MMP2 MOK MORN4 MOV10 MPDZ MPND MPPED2 MRAP2 MRAS MS4A15 MSH5 MSI2 MTCL1 MXD3 MXRA8 MYCL MYCN MYEF2 MYH10 MYL11 MYO6 MYRF N4BP2L1 NAALAD2 NAV1 NBEA NBPF1 NCALD NCAM1 NCOA1 NDE1 NDNF NDRG4 NECTIN1 NEDD4L NEK1 NELL1 NELL2 NEMP1 NEO1 NETO1 NEURL1B NFATC4 NFE2 NFIA NFIB NFKBIZ NHS NHSL2 NISCH NKX2-6 NKX2-8 NKX3-1 NLGN3 NOS1AP NOTCH2 NOTCH3 NOVA1 NPHP4 NPR1 NPR3 NPTX1 NR2F1 NR2F2 NREP NRIP1 NRIP3 NRP1 NTAQ1 NTF3 NTF4 NTRK2 NUMB NUP62CL NXPH2 NYNRIN ODAD1 ODF2L OMA1 OSBPL5 OTUD7A PABPC5 PACS2 PADI1 PADI2 PAFAH2 PAIP2B PAK3 PAK6 PALM PAM PAN2 PANX2 PAPPA PAQR8 PBLD PBX1 PBX3 PCBP4 PCDH18 PCDH7 PCDH9 PCGF3 PCLO PCYT1B PDE1B PDE3A PDGFRA PDIK1L PDLIM7 PDZRN3 PELI2 PEMT PFKFB3 PFKM PGF PHACTR4 PHF21A PHF6 PHLDB1 PHPT1 PHYHD1 PIBF1 PIEZO1 PIK3R3 PIM3 PIP4K2A PJA2 PKDCC PKIG PLAC1 PLAG1 PLAT PLAUR PLCB1 PLCE1 PLCG1 PLCH1 PLD1 PLD3 PLEKHA8 PLEKHG5 PLEKHO1 PLOD1 PLP1 PLPP3 PLPPR3 PLSCR5 PLXNA3 PLXNA4 PMFBP1 PNOC POU3F1 POU6F2 PPM1J PPM1L PPP1CB PPP1R13B PPP1R14A PPP1R1A PPP2R3A PPP3CC PRDM6 PRELID2 PRELP PREX2 PRICKLE1 PRKACB PRKD1 PRMT2IP PRRT2 PRRT4 PRRX2 PRSS12 PRTG PRUNE2 PSD3 PTBP2 PTGIS PTGR3 PTH1R PTMS PTN PTPN13 PTPRK PTPRS PTPRT PTPRZ1 PURG QRFPR RAB33A RAB38 RAB3IP RAB40A RAB6B RAB9B RABL6 RAD51B RAI1 RALYL RANBP17 RAP1GAP RARB RBM20 RBM24 RBP1 RCBTB2 RCSD1 RDH10 RDM1 RECK RELN RFTN1 RFTN2 RFX3 RGL1 RGS12 RGS2 RGS7BP RGS8 RHOU RIMS4 RIPPLY1 RND2 RNF152 RNF157 RNF43 ROBO2 ROGDI RPP25 RSPO1 RSPO4 RUNX1T1 RUNX2 RUSC2 S100A1 S100PBP SALL2 SAMD11 SAMTOR SAP30 SARM1 SATB1 SBK1 SCARA5 SCMH1 SCRN2 SCUBE2 SDCBP SDK2 SDR9C7 SDSL SEMA3E SEMA3F SERPING1 SERTAD2 SESN3 SETBP1 SEZ6 SFI1 SFRP1 SH3KBP1 SH3RF2 SHANK1 SHC2 SHF SHISA2 SHISA3 SIAH3 SIRAL2 SIX5 SKIDA1 SLC12A6 SLC13A2 SLC14A1 SLC16A1 SLC16A12 SLC16A4 SLC16A9 SLC19A3 SLC22A23 SLC26A7 SLC29A4 SLC30A3 SLC35F1 SLC37A4 SLCO1A2 SLITRK4 SMAD6 SMAP1 SMARCD3 SMIM1 SMIM14 SMIM8 SMOC1 SMTN SMTNL2 SNCAIP SOD3 SORL1 SOX4 SPA17 SPARC SPATA13 SPECC1L SPG11 SPOPL SPSB3 SPSB4 SRCIN1 SRR SSBP2 SSC4D ST3GAL5 ST3GAL6 ST7 ST8SIA2 STAR STAT1 STAT5B STC2 STK26 STK33 STMN1 STON1 STOX1 STOX2 STRA6 STX11 STX1B SULT1C2 SUN2 SVBP SVEP1 SYCP2L SYNE2 SYNJ2 SYT10 SYT11 TAGLN TANC1 TBC1D30 TBC1D5 TBX2 TBX5 TCEAL5 TCEAL7 TCERG1L TCP11L2 TEAD2 TEAD3 TEF TENM3 TENM4 TESK2 TGFB2 TGFB3 TGFBR1 TGIF2 THAP2 THNSL1 THRA TIA1 TIAM2 TIMP4 TIPARP TM7SF3 TMEM107 TMEM132A TMEM14A TMEM171 TMEM185A TMEM187 TMEM200A TMEM218 TMEM45A TMEM50B TMEM8B TMIGD3 TMOD2 TMTC1 TNC TNFRSF13C TNFSF18 TNIK TNRC6B TOP2B TOX TP53I11 TP53INP1 TPM2 TPM4 TRABD2B TRAF5 TRAK1 TRERF1 TRIM33 TRIM45 TRIM59 TRIQK TROAP TSC22D1 TSC22D3 TSGA10 TSHZ2 TSPAN15 TSPAN18 TSPOAP1 TSPYL2 TTBK2 TTC39C TTLL1 TTLL7 TUBA1A TWIST1 TXNDC16 TXNIP TYRO3 UBALD2 UBASH3B UBE2H ULK1 UNC5B UNC5C UNK USP24 USP27X USP49 VAX2 VCAN VIM VWC2L WASF1 WBP1 WDR86 WDTC1 WFIKKN1 WIPF1 WIPF3 WT1 XPR1 YPEL1 YPEL2 ZBED5 ZBTB12 ZBTB5 ZBTB8B ZC3H6 ZCCHC24 ZDHHC14 ZDHHC15 ZFHX2 ZFP14 ZFP30 ZFPM2 ZFYVE9 ZHX1 ZMIZ1 ZMYM3 ZNF280D ZNF362 ZNF385A ZNF425 ZNF428 ZNF462 ZNF491 ZNF503 ZNF516 ZNF518A ZNF606 ZNF608 ZNF664 ZNF697 ZNF703 ZNF711 ZNF862 ZRANB3 ZSCAN2 ZSCAN31

Column: 44318_2025_409_MOESM3_ESM.xlsx-regulonTargets-PDX1
Genes (31): A1CF ABCC2 ALDH1A1 AMBP CHST13 CPN1 CTNND2 DPYD FGG GUCY1A2 HABP2 HGD HNF1A MET NPC1L1 NR5A2 ONECUT2 PDX1 PGCKA1 PLXNB1 PPP4R4 RHOBTB1 RMDN2 SCML1 SERPINA1 SERPINF2 SLC16A14 SLC26A1 SMLR1 TNS3 VSNL1

Column: 44318_2025_409_MOESM3_ESM.xlsx-regulonTargets-PHOX2A
Genes (23): ADGRB1 ALDH1A3 CD226 CES5A CFAP77 CST6 CUX2 FOSL1 FRMPD4 GBX1 IGSF9B LENG9 LRRC56 MAP4K1 NRTN PDE2A PHOX2A PTCHD1 RHEBL1 SIX2 SLC25A48 SOX8 ZDHHC1

Column: 44318_2025_409_MOESM3_ESM.xlsx-regulonTargets-PITX1
Genes (25): AVPI1 CYB5A CYP26B1 ENC1 FURIN FZD10 GRIN2D HOXA10 HOXA11 HOXA13 ISM1 ITGA11 KANK1 MAB21L2 OAF PALM3 PITPNM2 PITX1 PITX2 SNAI1 SNAP25 SUSD4 TBX4 TMEM158 WNT5B

Column: 44318_2025_409_MOESM3_ESM.xlsx-regulonTargets-PKNOX1
Genes (20): ALDH1A3 ARHGAP15 CLEC7A CNR1 FATE1 GPR149 KLHDC7A KRT40 LRFN2 LRRC63 NKAIN4 OSBPL5 PDE7B PPP1R17 PRRG4 RFESD SLC26A7 SYT17 VDR ZNF583

Column: 44318_2025_409_MOESM3_ESM.xlsx-regulonTargets-POLE3
Genes (14): ABTB3 C1orf94 CCL2 CD4 CXCR5 E2F8 FGF3 GBX2 ICAM1 KCNMA1 KLHDC8A MATK SLC16A7 SRPK3
